Paper: PMC11807073 (part 2 of 2)
Source: Rummagene, which extracts columns of genes from supplementary tables. Genes are given as human symbols even where the study used another organism, and not in the table's order.

Column: 11033_2025_10311_MOESM1_ESM.xlsx-s3-Table_S3_Inflammatory_gene_set_related_to_Figure2C
Genes (14): IDO1, CD86, IRF1, IL1B, IRF5, CXCL9, TNF, IL6, CD40, CXCL11, CCR7, CXCL10, CCL5, KYNU

Column: 11033_2025_10311_MOESM1_ESM.xlsx-s4-Table_S4_Differential_genes_between_AK5-positive_and_AK5-negative_cells_in_AD_oligodendrocyte_cells_related_to_Figure4F
Genes (1255): STAT5B, ASPHD1, QTMAN, NEMF, ERLIN2, SEC23A, VMP1, PPM1A, MRPL19, KLHL4, PLAAT4, APOO, VPS50, DHX32, SMYD3, TBC1D17, CPLANE1, PDGFC, LRRC7, VAC14, HSPA1B, RPS18, UGT8, FKBP15, CWC27, AK5, FAM177A1, NPM1, PIP4P2, SLU7, PHACTR3, UBC, CABP1, CC2D1A, USP39, AMD1, FAM13C, SMARCA2, BSN, TMEM268, NAV1, UST, HEXB, ZNF146, BCAP29, FHIT, FOXN3, DPH6, CHIC1, COG4, MAT2A, FMNL3, SPG7, HAVCR2, ZDHHC2, TMEM108, SNU13, CDC42BPB, ZFP82, CD9, KIAA0825, ANKRD13A, NOX4, DHX8, ATP8B2, PARP11, FLYWCH1, TPP1, SLC22A15, KCNJ9, SAMD4A, GPRC5B, SPATA6, RIOX2, ASAP2, YIF1A, CHI3L1, UBE4B, PBX3, GCC2, LDLRAD3, MAGEH1, CENPC, MSH3, PALM2AKAP2, LANCL1, SNX4, SLIRP, RELA, H1-10, LTAP1, SUMF1, RHOBTB1, TCEAL4, ABCA9, FGF2, ZNF785, HADHB, SIAH2, RRAGB, SPDYE1, RYR2, ACAD9, APC, RAB11A, LRRFIP2, ZNF638, DDX3Y, PRKAR1B, LPIN1, MEGF10, PPP2R5A, CLCA4, DNM1L, SLC25A21, RASGRF2, OXLD1, SLC25A5, OSBPL1A, ABRAXAS2, QDPR, MRPL3, GART, ERI1, NDUFB7, ST8SIA5, ZGRF1, L3MBTL4, CDC37L1, NDRG2, SNPH, OTUD3, ANKS1B, ALKBH4, TRIM2, ATG14, BAIAP2L2, MYO1D, ZNF37A, UBXN4, DUSP10, ZNF536, TMEM219, PPIA, LIPA, CNTNAP4, HSD17B11, TMTC4, S100PBP, DOCK1, KIAA2013, MRPL21, CDK12, ECD, DNAJC9, RUNX1T1, CDIPT, KIAA1586, WDFY2, NAV2, YIPF1, CNTRL, DGKI, LYST, DLG5, CASP9, NCAM2, MEGF9, TSPYL2, IP6K2, RPL19, TBCA, XKR6, GINM1, NBPF9, LINGO1, ARL1, SORT1, NCOA3, NKTR, CAP1, HEG1, ZNF814, C2CD5, STX8, PALS1, GPATCH11, ORC2, ARRB2, PFDN6, NUP160, SLC35D1, MAGI1, ASH2L, TBC1D22A, PRKRIP1, ACACA, TUBA4A, ANKRD23, MAP3K3, CNTN4, TULP4, ZKSCAN1, DDR2, MOB2, BCOR, PTCH1, DPYD, KLK6, H4C3, HSP90AA1, STK24, RALGPS1, KPNA1, DDX18, KIRREL3, ZNF606, PRICKLE1, LYRM7, TPCN1, MCEE, BKGD, DGUOK, NDUFB11, PRNP, ESF1, SYT9, ALDH1A2, ST6GALNAC3, GSTA4, ITSN2, OTUD7A, PSPC1, ZNF254, EMC6, ALG5, PDE4B, ADAMTS6, TMEM64, MCCC1, B4GALT1, NDUFAF4, KLRD1, AGO4, ZHX3, SMARCC2, JTB, KATNIP, NR6A1, ATP2B2, INPP4A, PDE7A, EXT2, RPS4X, ATG9A, RGN, NAA15, BNIP3L, ZZZ3, MTRES1, PACS1, MTSS1, GPI, ECHS1, HEATR6, PCLO, HYDIN, RNF185, GDPD1, TMED10, LINGO2, PLD6, GANC, KIF6, PPP1R3E, H2AZ2, AMZ2, GRIN2C, ANKAR, ZNF512, TUBB2A, TANGO6, ETFA, KCNQ1, ST3GAL3, TAF1, LAMTOR5, RAPH1, FAM114A2, MEF2A, ABTB2, TMEM132C, AASDH, KPNB1, THRAP3, CCDC186, ALKBH8, MAPK8, MAL, FASTKD4, UBR2, DNAJB2, CALD1, SMURF1, UBE2K, XRN1, EYA4, TRAPPC9, HDAC9, SUPT4H1, TCF12, N4BP2, SESTD1, OPHN1, OSBPL9, CCDC82, CPOX, ZNF121, SLC15A4, GMPPA, RNF220, B4GALNT4, THADA, CDH12, ATXN10, MYO6, SIAH1, TMEFF2, ENDOD1, PAFAH1B1, NTNG2, TPST1, SSBP1, PRKDC, DENND4A, ZDHHC9, UGP2, KNOP1, COL4A5, SLC25A46, NDUFAF2, EIF3K, GAS7, ZDHHC20, PRELID3A, TSPAN15, MCCC2, SYT1, SCYL3, SYTL2, ZNF90, ST3GAL5, ARMCX4, PPAT, KLHL3, MAPK10, PRUNE2, NCK1, DIP2A, MTCH2, RNF169, PIGK, ZNF253, PTPN11, KRCC1, TF, PDPK1, PSMB7, SIRPA, TAFA4, COCH, NELL2, ARL17A, RCN2, BRD8, RHEB, UBR3, PLEKHM3, LUC7L2, PRR5L, EFCAB11, SLC31A2, SAMHD1, DBF4, PSME3IP1, VAPA, GAA, ATAD1, TBC1D8, FAM234B, ALKBH3, BANP, LLGL1, LONRF1, TOGARAM1, AGAP4, ATAT1, PSD3, GOLGA8B, GNAO1, ABCC10, MKRN3, DNAJB1, GOLGA4, NFIX, NEDD4L, ZDHHC21, SLC33A1, GNAQ, RAB2A, MPHOSPH9, TXNL4B, NINJ2, FTL, SMAD3, SRGAP3, CIAO3, MT-CO2, GCLC, CDKL5, PNPT1, COMMD4, VRK2, CCDC152, FA2H, HSPA1A, CYFIP2, OSTC, METTL3, RBM10, POLR3GL, SYCP2, ATP10B, TGFB1, ZNF107, B2M, DUS2, TXN, HBS1L, BLVRB, DCC, LRRC40, NETO2, CAD, ST18, THSD7A, KLHL5, GRID1, GRK5, MAPK8IP2, ADPGK, LRRC8B, ATXN3, SETDB1, TMOD2, FRMD3, ZNF611, ATG2A, AEBP1, TUBA1B, MTDH, EAF1, ZCWPW2, RRAGC, MYL12B, PPP1R12A, MAGI2, SPDYE3, ANKRD50, HMGCLL1, RAD50, HIPK1, RAD17, FBXL5, INTU, CYLD, STAT3, PHF6, ATF6B, AGPAT4, ZSWIM6, CLPX, NMNAT1, ZNF507, XYLT1, SHROOM4, AGBL1, TENT2, ZNF559-ZNF177, ETFDH, L3MBTL1, TSTD2, PTPRE, LRBA, SRGAP2, SLK, BRCA1, ARB2A, ARHGEF7, CRYL1, MCMDC2, TMEM165, HECTD1, SCAF4, RAD51B, SLC4A8, SPMIP6, TESK2, ABCA6, TCTN1, SLC30A5, NUP88, CAMKV, ERMARD, NEK7, PPP2R2B, ZNF708, BMERB1, SYT14, SLC25A48, DTNB, FOXO3, YAP1, ATAD5, ATP1B1, TDP1, CARD8, CLCN5, PSMD11, PPA1, BPTF, UGGT1, SLC24A2, TCEA1, SLC25A36, CLCN3, CMAS, ELN, CLK4, MRPL1, FGFR2, ENOSF1, POR, GTF2F2, DHRS7B, GLDN, PHF20, CYTH1, MOG, IFT25, IGF2R, TTC21B, ATXN2L, PILRB, EFR3A, CSTPP1, LRRC8A, FTCDNL1, CNOT2, TCTA, ELOVL5, SAMD12, ITFG1, VTI1A, ERBB3, CUEDC1, BMPR1B, AP3S1, DYNLT1, LDLRAD4, RAB3GAP2, XRN2, ZNF791, RIPK2, MCRS1, SNX30, FZD3, RAB10, BCAS3, C2orf76, CNNM2, CACNB3, DDX31, PRKN, POLR3G, ASPH, ARRB1, DCTN3, DLST, IFFO1, ANKRD36B, VPS26C, TBC1D12, NELFE, LMBRD1, RPL27A, SRSF11, ITFG2, WDR35, KMT2D, SPSB3, GLRX3, WDR59, ATP5PB, TAMM41, YEATS2, TPGS1, CS, TXNL1, ATXN2, DRC9, PDE5A, PDE4D, SPPL2A, GCSH, FADS2, G6PC3, BCAT2, ZNF358, DYNC2LI1, UCN, TMEM260, GAPDH, GALNT18, ZNF565, TRIM23, BMS1, ZNG1E, CCT5, TRPC1, DPYSL5, MRPS6, LRRC37A2, KGD4, SCAPER, PSD, RAB30, ZMYND8, ATP5IF1, WDR88, ABCC5, TRIM62, BANK1, KLHL28, PRDM6, IQCB1, ARMH1, HSP90AB1, LIFR, ETFBKMT, ARL16, GIGYF2, TRAPPC6B, MAML3, LNPK, AP1S2, CTNNA3, CETN3, CLASP2, FBXL7, TEFM, KIF13A, SON, VSNL1, LRRC4C, STRN, SEC62, PCBP3, RWDD1, AFG2A, NPHP1, RBL2, NSD3, BSDC1, DLG1, PLPP1, WWP2, MAP1LC3A, CCZ1, SLC25A13, CWF19L2, ARL5A, ODF2L, LYRM4, PDE10A, MPPED1, GARRE1, PPM1H, NISCH, PTOV1, DYNC1LI1, UBE3A, CFAP36, NSRP1, AKT3, CHD8, LRP6, GSK3A, DISC1, GSTCD, DBF4B, USP22, SPIDR, PTPRK, PLPBP, KLHL32, IFTAP, AFF3, SYNDIG1, CFAP91, METTL24, MXD4, PPP1R12B, TPD52, HSD11B1, XIAP, SLMAP, TTLL11, LYPLAL1, HSPA6, HNRNPD, ZBTB4, VKORC1L1, MINK1, ACAD8, RAB3GAP1, SHQ1, TERF1, GPHRA, RIC3, PLEKHH3, ZNF335, TIMMDC1, CCDC112, WDR5, RAB18, FRMD4B, PIGU, EPB41L5, NNT, MRTFA, HOOK3, TMTC2, PUM3, CEP192, KPNA6, PAK1, FANCC, ANKUB1, DLC1, MORN4, PAQR6, CREB1, NME3, GNPAT, SRPK2, FAR1, TMEM144, GNG3, PPIL3, SCLT1, STK3, DIAPH2, RSPO2, AGAP1, OFD1, NARS1, AIG1, GAB2, TSEN15, PARD3B, IFI16, NSMF, MMS22L, CBR4, IFITM2, PCSK6, CLASP1, CPQ, ACVR1C, POFUT4, NOVA1, TTC28, ANK3, CUL4A, GABRB3, MOB3B, FBXL4, GAREM1, LDOC1, OXR1, USP33, SOX8, MGAT3, TCF7L2, SYNJ2, DNAJC10, SLC2A12, EIF4G3, AP4S1, MAP2, DRC8, DZIP3, MBD2, SLCO3A1, CCSER2, SAP130, SPAG7, KAT6B, GALNT10, NACAD, SERINC5, DYNC2I1, MRPL40, NAALADL2, LPAR1, AQP1, CES4A, COLGALT1, SOBP, ATP6V1E2, PNN, INTS6L, RABL6, FSAF1, ZFR, MT-ND4, GTF2IRD1, ZFHX4, MTG2, HECW2, GPBP1L1, LIN52, CARS2, SAMD4B, NUCB2, RNF167, TMEM63B, PPP1R16B, CUTC, AMZ1, ZNF644, BASP1, KRR1, PI4KB, CR1L, BAZ2A, ZFAND1, ATXN1, PHF21A, PHYHIPL, THSD4, MT3, RANGAP1, CTBS, TMEM163, MED14, ERLIN1, TGFA, AKR1A1, DUSP16, SNX1, ADGRB1, ELOB, EVA1C, CASKIN2, FNBP4, IARS1, NDUFA5, NR2C1, DMD, MCU, FSTL5, GRIK4, LRRC49, CLK1, RNF130, SCFD1, PRR12, UBR1, BEST1, KDM5C, DDX51, ELAVL1, WNT2B, ADSS2, SLTM, KCNK10, ATM, RAB11FIP2, FOXP1, RRAGA, HEPN1, MCM3AP, EVI5, CD164, HOMER2, PLD5, NLGN3, CSDE1, CLTC, CEP57L1, SENP6, PAXBP1, INAFM1, FKBP5, DCUN1D5, HMGCL, NHLRC3, SPATA22, DUT, FBN1, COL5A3, NSUN6, ARFGEF2, MLH3, YWHAZ, CFAP97, MRPS15, HIBADH, CDKN1A, MTBP, RALA, MRPL55, NRG4, NAPEPLD, APLF, SLC9A9, DENND2C, MT-CO3, SLC35H1, AMPD3, B3GAT1, ARMH3, EPRS1, BCAR3, EXT1, KDM6A, PRKAA1, RDX, HGSNAT, UCK2, SGMS1, CAPS2, ZBTB37, RGMA, NDUFB2, WDR7, RBPJ, DYNC2H1, MGAT5, NT5DC1, PPP1R21, HIF1A, SMC5, IAH1, PSME4, BACH2, ASMTL, SFSWAP, BRMS1L, HSPB1, FSTL3, MTMR4, RPA2, BBS2, LRPPRC, BMI1, AREL1, XRCC4, SURF4, METTL17, ALMS1, METTL2B, GTF2E2, JARID2, KLHL13, SNRPF, UPF3B, IGSF8, SLC2A4RG, CCSAP, CHRM3, GATC, GRIP1, USP4, TRMT10B, IFT74, NFAT5, BCAN, TMEM117, GOLGB1, ATP9B, UTY, STEEP1, PCTP, FAM221A, SUMO1, DEPTOR, EPS15, BZW2, ZC2HC1A, POLD3, ATP6V1H, DNAL1, YTHDF1, DHRS7, SLC6A15, RAB12, AHR, RECK, BAP1, ZNF793, PTN, DDRGK1, UBAC2, VPS13D, REPS2, RESF1, AGPAT3, NCEH1, TAF8, GPRASP3, OLA1, RTF1, BTBD8, AP1B1, CCDC7, SNX24, MED13L, LPCAT3, PTK2, GPSM2, CD63, LMBR1, TLN2, SMIM14, USP8, ELOVL6, ANKIB1, IKZF2, CCT8, SCP2, CCDC107, PCDH10, KIF13B, GATAD2A, HMGN3, UMPS, ATP6V1A, EIF2B1, SGK1, TMA7, RNASEH2B, PLXNA1, RHBDD2, SYAP1, SLC39A10, URGCP, SUGP2, RANBP10, PNMA1, SRM, CNOT7, BAIAP3, RALGAPA1, TMEM63A, SLC27A5, TRPC4AP, PSMB1, BICDL1, CHRM5, C1orf52, GRIN3A, DIP2C, ORC5, ARID1B, GFAP, ZFYVE16, NDUFV2, SGIP1, ARG2, PDCD6IP, TET2, CD99L2, ERAL1, C10orf90, LIPE, GOT1, FAM153A, SPRY2, SF3B3, RPL3, IL16, MTFR1, XYLB, RCAN2, UBAP2, FN1, NALCN, VAPB, ARIH1, PLCL1, UCHL1, CTNND2, SEC24B, FAM89B, MAP3K7, MYLIP, HDAC6, USP25, PDE1A, FOS, NPAS3, STYXL1, CDH11, SNRPE, ACP1, ATXN7L1, DNAJB14, PSAP, CEP20, RPS16, RPS7, ELAPOR2, ANKRD36C, STIP1, ATG7, LPGAT1, RSF1, ENOX2, ASH1L, MBNL3, SESN1, MORC4, LDHA, RFC1, FLNB, LRRC37A, BPNT2, GOLGA2, MRNIP, ALDH2, LIN54, IGFBP5, PIK3CB, NUCLEOLIN, RAB6A, ANKRD36, SLC13A3, TRPC4, CHAMP1, APBA1, GRB10, CFAP44, SC5D, CEP15, RNMT, FKTN, CRYAB, ABCE1, OARD1, STXBP3, ESYT2, ATF6, LARP4B, EIF3J, RPF2, DNMT3A, ZNF83, SNRPA1, MAP3K19, MAST2, CTCF, FAM20C, DPP7, ZNF782, C10orf88, SEMA4B, ZNF429, RPL10, SLC35D4, FBXO42, SREBF1, ZEB2, MED4, RPS8, WRAP73, EPB41L2, NCK2, CNIH3, RPRD2, SRP54, SPNS2, ZBTB20, PTGES3, RNF150, SLC39A6, CTPS2, NSMAF, FAM120C, CDK16, MDC1, AHI1, IGFL4, LDB3, TMEM179, NEK1, MICU3, BBX, DOCK10, ZFP64, CMTM5, COXFA4, MYO1E, BTBD9, SMAD5, ZNF248, TMEM8B, RPL21, SPOCK1, ELAC2, NSMCE2, ZC3H12B, PTPN13, TEX2, FSD1L, SEC14L1, BOK, BRD7, GTPBP10, NKAIN2, SLC25A16, NCOA1, MTMR2, FBXL20, THUMPD3, ARHGAP17, DICER1, ARHGAP21, KCNIP1, UBB, VWA8, ZNHIT6, UNC13B, APOLD1, CECR2, EPS8, NEK4, NARF, GLRA2, ZNF33A, SLC36A4, CDK9, BROX
